Gene lists read by software from the paper's tables and supplementary files (Rummagene). Names were converted to human gene symbols, whatever the organism studied; row order is not kept.

Genes (89): MMP15, ITGA5, GAPDH, ADAMTS8, B2M, COL11A1, FN1, LAMB3, ICAM1, MMP13, SGCE, COL4A2, TIMP3, MMP14, NCAM1, MMP12, ADAMTS1, CD44, COL6A2, HAS1, COL7A1, COL16A1, MMP2, TGFBI, ITGB2, CNTN1, ITGB3, LAMA1, ITGAL, SELP, ITGA3, HPRT1, VTN, ITGAM, CCN2, CTNND2, RPL13A, THBS1, LAMB1, MMP8, MMP1, SPARC, COL6A1, ITGA7, ITGA4, CLEC3B, LAMA3, MMP9, THBS2, SELE, COL14A1, CTNND1, TNC, MMP11, CDH1, TIMP1, MMP10, ITGB5, THBS3, ADAMTS13, PECAM1, TIMP2, VCAM1, SPP1, ECM1, ITGB1, MMP3, LAMC1, CTNNB1, ITGA2, ANOS1, CTNNA1, ITGA6, MMP16, COL5A1, SELL, ITGA1, COL12A1, ACTB, MMP7, ITGA8, SPG7, ITGAV, COL1A1, VCAN, LAMA2, COL8A1, COL15A1, ITGB4
Column: srep10902-s1.pdf-0-Unnamed_1
Caption: Supplementary Information

Genes (84): ANOS1, COL14A1, MMP2, ITGA1, CTNNA1, CLEC3B, SPG7, CTNND1, TIMP2, ITGA4, CDH1, ITGAL, MMP12, MMP16, LAMA1, PECAM1, TIMP3, COL4A2, VCAM1, ITGB1, ITGA3, ADAMTS1, ITGB5, TIMP1, SELE, THBS1, FN1, SELL, LAMC1, MMP3, MMP15, CTNNB1, ITGA8, CNTN1, COL6A1, COL12A1, VTN, THBS3, COL11A1, COL8A1, MMP11, COL1A1, SPP1, CCN2, CD44, TNC, TGFBI, SGCE, VCAN, MMP14, ITGB4, MMP7, COL6A2, SPARC, LAMB1, ITGB3, ICAM1, MMP10, ITGA7, SELP, COL7A1, THBS2, LAMB3, NCAM1, HAS1, ADAMTS8, LAMA3, LAMA2, ITGAM, MMP1, COL5A1, COL16A1, ITGA2, ITGA5, ITGA6, ITGAV, MMP13, ITGB2, CTNND2, MMP9, ADAMTS13, ECM1, MMP8, COL15A1
Column: srep10902-s1.pdf-1-Unnamed_1
Caption: Supplementary Information

Genes (88): TRAF2, TNFRSF21, TRAF3, BCL2L2, BIRC6, BCLAF1, CARD6, MCL1, NOL3, CASP6, LTBR, RIPK2, TNFRSF10A, BCL2L11, CASP7, XIAP, CASP10, BNIP1, CFLAR, B2M, BNIP3L, TP73, ABL1, TNFRSF25, HRK, CD40, TNFRSF9, BIRC2, CASP3, TNFRSF10B, TRADD, CASP8, CRADD, CIDEA, PYCARD, GADD45A, GAPDH, BIRC3, CASP2, LTA, RPL13A, BAG4, HPRT1, CASP5, AKT1, IGF1R, BFAR, BCL2, TP53, CASP1, NAIP, BCL10, CASP4, FADD, BAK1, CD27, TRAF4, BNIP2, CIDEB, CASP14, NOD1, ACTB, CARD8, BAG3, BNIP3, FAS, TNFRSF11B, BCL2L1, CASP9, BRAF, BCL2L10, BIK, APAF1, BAX, TNFSF8, TP53BP2, TNFRSF1A, CD70, BAG1, TNFSF10, FASLG, TNF, CD40LG, BCL2A1, DAPK1, BID, BAD, DFFA
Column: srep10902-s1.pdf-2-Unnamed_1
Caption: Supplementary Information

Paper: PMC4454140
